Paper: PMC12519216
Source: Rummagene, which extracts columns of genes from supplementary tables. Genes are given as human symbols even where the study used another organism, and not in the table's order.

Column: pnas.2506761122.sapp.pdf-1-Antigen
Genes (16): GFAP ISCU LYRM4 MECR NDUFA5 NDUFA7 NDUFA8 NDUFAB1 NDUFB6 NDUFS3 NDUFS4 NDUFS6 NDUFV2 NDUFV3 NFS1 SDHA
